Source: Rummagene, which extracts columns of genes from supplementary tables. Genes are given as human symbols even where the study used another organism, and not in the table's order.

Genes (8): CD34, CDH5, CSPG4, GAPDH, KLF4, MCAM, NCAM1, PROM1
Column: main.nxml--Name_of_primer
Caption: myoendothelial cell markers CD34, CD56 and CD144. Details of the primers are given in **Table 3**  Primers used for this studyCD133NanogKLF4Sox2Pax7ALPNG2PDGFR-βCD146CD34CD56CD144GAPDH

Paper: PMC6048760
